Gene lists read by software from the paper's tables and supplementary files (Rummagene). Names were converted to human gene symbols, whatever the organism studied; row order is not kept.

Genes (74): ABCA2 ACAT2 ACSS2 ACTG1 ADH4 ALCAM ALDOC ANTXR2 ANXA13 ANXA5 ATF3 ATF5 ATXN2 AVPR1A CBS CD9 CHKA CLU CPEB2 CTNNB1 CXCL16 CYP51A1 DHCR7 EBP ECH1 ERRFI1 ETHE1 FABP5 FADS2 FASN FBXO6 FDFT1 FDPS GLDC GNAI1 GPX8 GSTM2 GUSB HMGCR HMGCS1 HSD17B7 IDI1 JAG1 LDLR LGALS3 LGMN LPL LSS MAL2 MVD MVK NFIL3 NIBAN1 NSDHL PCYT2 PDK3 PLAUR PLSCR1 PMVK PNRC1 PPARG S100A11 SC5D SCD SEMA3B SQLE SREBF2 STARD4 STX5 TM7SF2 TMEM97 TNFRSF12A TP53INP1 TRIB3
Column: 12672_2025_3116_MOESM1_ESM.xls-Table_1-HALLMARK_CHOLESTEROL_HOMEOSTASIS; 12672_2025_3116_MOESM1_ESM.xls-Table_2-id

Genes (17): ACAT2 ATF5 CBS CD9 CTNNB1 CYP51A1 ETHE1 FABP5 FADS2 GNAI1 GPX8 HMGCR JAG1 NSDHL PLAUR SREBF2 TRIB3
Column: 12672_2025_3116_MOESM1_ESM.xls-Table_3-Gene

Paper: PMC12227387
